Gene lists read by software from the paper's tables and supplementary files (Rummagene). Names were converted to human gene symbols, whatever the organism studied; row order is not kept.

Genes (21): ARG1 AZU1 CAMP CD177 CEACAM6 CEACAM8 DEFA1 DEFA4 ELANE FCGR1A GSR IFI6 LCN2 LTF MMP8 MX1 OLFM4 PRTN3 RETN SCO2 VNN2
Column: v1.xml-Table_IV-Gene

Paper: PMC4715677
